Paper: PMC8437376 (part 7 of 14)
Source: Rummagene, which extracts columns of genes from supplementary tables. Genes are given as human symbols even where the study used another organism, and not in the table's order.

Column: NIHMS1737338-supplement-2.xlsx-21-Gene_Symbol
Caption: 55 isoform co-expression modules by analyzing the gene and isoform transcriptomes (Tables S8 and **S9**)
Genes (335): ZNF324B, THBS3, ZFPL1, EZH1, CCNB1IP1, IFNGR2, MAPK8IP3, SH3BP5, ABCF2, CDC123, PPP1CB, TTYH1, ZC3H15, UQCRC2, GRK2, DRC4, AFDN, SQLE, TMEM175, MSL1, MAP3K3, SIGMAR1, TBC1D3, DPYSL5, BBLN, SETD5, CLCN7, PIANP, ELP5, RPL36A, AMT, RAF1, KDM5B, NSG2, PCSK7, TPT1, EDRF1, XPA, PABPC1, TMEM258, LPCAT3, RBBP7, MAPK6, GOLGA2, YTHDF2, ERGIC3, USF2, AP3M2, HSPA8, KIDINS220, POMT1, TMEM120A, EIF3D, KLHL7, CYC1, EWSR1, APEX1, EIF3F, ISYNA1, IL11RA, DPYSL3, CDK5RAP3, MST1, OLFM1, CCT3, COQ5, DENND10, PDXDC1, CPNE7, PRKAR1B, DCTN6, CREBZF, GANAB, CCNI, MIB2, PLXNB2, EIF4A2, RPL8, MLST8, SSBP4, PLXND1, TNPO2, CALM1, ARPC2, TERF2IP, RPL5, PSMD1, RBM39, ATXN7L3, NMT2, PRMT2, LDLRAD4, PHF20L1, RASGRP2, CDC42, ADD1, PARP6, VEZT, WDR1, ACAT1, HSF4, RALA, IMP4, RUSF1, FHOD3, CUTA, PTPN18, MGLL, PLA2G6, HNRNPL, DGKZ, DAGLB, BLVRA, PRPSAP2, CCDC47, CCDC106, RPL6, ADCK1, SPTAN1, ENO2, RBFOX1, PA2G4, ABHD12, NADK2, FSCN1, RPL17, ELOF1, SSR2, GPR162, MRPL3, SMARCD1, YBX1, SLC41A3, CTSB, RPLP2, BLTP2, KATNB1, MCRS1, MACF1, RPS6KB2, TNRC6A, LEMD2, HNRNPH1, OVGP1, PGRMC2, GMPR2, KLHDC4, ERI3, NUCB1, YY1AP1, HECTD3, RPS2, STMN2, TAFA1, TUBB4A, MGRN1, ATP5MC2, ALDH2, FHL1, KARS1, RAB5B, SGF29, MICOS10-NBL1, RPL41, MPRIP, ATP1A3, CCT5, MGAT4B, MYDGF, ACIN1, APP, SRSF5, NAP1L1, UBE2O, XPO6, PCNX3, SMARCC2, TIMM23, CRIP3, DCTN2, NAT9, NUBP2, CEP89, ROMO1, MAN1B1, CIAO3, ANK2, DMAP1, YWHAE, PTMA, NAV2, MGST3, MATR3, SACM1L, CD46, CBX3, NME1-NME2, MRPL38, PEX6, EHMT1, LRRC8D, SRSF7, ZFAND1, ZNF410, BLOC1S6, SFSWAP, OTUB1, SEPTIN3, CERS4, MAN2C1, RPL3, MED24, RNF121, AIMP2, GTPBP1, BOD1, PET100, YTHDC1, SLC37A3, LUC7L, VPS16, UTP23, PRMT3, TRAPPC12, FTH1, MEN1, MDH1, MBD1, GDI1, DYRK1B, RAB35, VPS28, PGLS, CPT1C, PIK3R2, ATM, DNMT1, AP1B1, CHAF1B, STX8, GABBR1, HYPK, KAT5, EIF4A1, TARBP2, SF3B1, SEC14L1, REEP5, LRWD1, VPS9D1, OR11H7, SARAF, FADS3, RUNX1T1, ARHGDIA, EEF1D, PACS1, TMEM91, ILF3, NDUFA10, LSM4, POLR2B, SRM, DOCK9, SSR4, DPF1, HIF1A, CCNL1, NUBP1, RNF145, BCL2L1, ITGA3, PLK2, UROD, SNX32, CEP164, ADSS2, STARD3, POLR2J3, ABR, CNTN3, ASNSD1, CENPT, COTL1, DDX39B, KLC4, DBN1, EIF4G2, BCLAF3, ZNF746, NAGK, U2AF1, CSDE1, BBS2, DMTF1, PGD, THBS1, RPRD1A, COPS6, RMND5B, SPG7, MXD3, NDUFA6, SDR39U1, CIRSR, SRSF11, AP1M1, EIF3E, USP11, R3HDM1, FADS2, ZZEF1, AP2M1, FGD3, ANKRD24, OGA, PSMA4, SEMA4C, GPM6B, RNF19A, NUP93, RAB24, TINF2, PSMD13, SMUG1, ACOT7, YWHAB, NDRG4, FAM193B, RPS15, DPH1, RNF146, CFDP1, PAFAH1B1, STRN4

Column: NIHMS1737338-supplement-2.xlsx-21-Ensembl_Gene_ID
Caption: 55 isoform co-expression modules by analyzing the gene and isoform transcriptomes (Tables S8 and **S9**)
Genes (331): ISYNA1, COPS6, YWHAE, EIF4A1, PLK2, PARP6, CENPT, MRPL38, PRMT2, EIF4A2, RAF1, PHF20L1, ARHGDIA, CUTA, UROD, DENND10, ADCK1, ZNF746, CDC123, ITGA3, CCNI, RPS6KB2, AP2M1, MCRS1, MEN1, HNRNPH1, RPL41, TARBP2, STMN2, CDK5RAP3, PGRMC2, ACIN1, CPT1C, MGLL, GABBR1, SPG7, ELP5, SEC14L1, MGRN1, ABR, FADS2, ILF3, NUP93, RPL17, LDLRAD4, KDM5B, ZNF410, PRKAR1B, MLST8, BCL2L1, CCNB1IP1, POLR2B, YTHDC1, PTPN18, KLHL7, UTP23, EIF3D, AFDN, PGLS, SQLE, DYRK1B, RPRD1A, LRRC8D, TMEM258, SPTAN1, GTPBP1, ROMO1, ENO2, ABCF2, HSPA8, WDR1, MST1, RAB35, OVGP1, MAN2C1, STRN4, MAN1B1, TTYH1, THBS1, DPH1, RAB24, SARAF, PSMD1, CCT3, SF3B1, CCT5, YTHDF2, ATP1A3, RUSF1, FHOD3, USF2, DPYSL3, EEF1D, NDRG4, BLOC1S6, UBE2O, VPS28, FHL1, NME2, SETD5, NDUFA6, MIB2, CLCN7, DGKZ, RBBP7, SH3BP5, HYPK, LSM4, BLTP2, IMP4, AMT, ADD1, MAPK6, TAFA1, ATXN7L3, MYDGF, LUC7L, YBX1, RPL3, BCLAF3, GANAB, ZZEF1, RPL36A, DRC4, ANK2, TMEM91, IL11RA, CEP89, TPT1, NUBP1, RALA, PLXND1, CREBZF, COTL1, STARD3, AP1B1, BLVRA, FGD3, PRPSAP2, CFDP1, CDC42, ALDH2, RASGRP2, SSR4, GDI1, APP, ZNF324B, TRAPPC12, ZFPL1, REEP5, DPYSL5, TUBB4A, CCDC106, PIK3R2, PACS1, SRSF11, MXD3, SRSF5, GPR162, TERF2IP, ACOT7, DMTF1, PLXNB2, CSDE1, FAM193B, BOD1, DDX39B, USP11, BBLN, PAFAH1B1, RPL8, CPNE7, RNF19A, RBM39, KARS1, DCTN2, RAB5B, PGD, SFSWAP, FTH1, AIMP2, NAV2, NSG2, U2AF1, R3HDM1, HIF1A, RPS2, GOLGA2, NDUFA10, SLC41A3, SIGMAR1, ZC3H15, MDH1, PIANP, NAT9, SSBP4, MAP3K3, PCNX3, MGST3, SMUG1, VPS9D1, PRMT3, SLC37A3, CCNL1, LEMD2, PCSK7, MRPL3, GPM6B, CNTN3, AP1M1, SEPTIN3, KLHDC4, CHAF1B, CERS4, NAP1L1, SACM1L, SSR2, CIRSR, RPL6, SDR39U1, EHMT1, PDXDC1, RUNX1T1, DAGLB, CBX3, MED24, COQ5, TMEM175, KATNB1, SNX32, MAPK8IP3, ATM, AP3M2, MBD1, HECTD3, YY1AP1, FADS3, EDRF1, ATP5MC2, RBFOX1, CIAO3, MPRIP, PPP1CB, FSCN1, MACF1, ELOF1, ZFAND1, YWHAB, VPS16, PEX6, RNF146, NADK2, TNPO2, CYC1, UQCRC2, ABHD12, CRIP3, GRK2, DBN1, RNF121, PA2G4, RMND5B, CALM1, DOCK9, NMT2, CTSB, SRSF7, RPS15, MATR3, ERI3, KAT5, PLA2G6, CD46, STX8, EWSR1, THBS3, CCDC47, NUCB1, CEP164, DMAP1, PET100, PSMD13, NAGK, SMARCC2, ERGIC3, GMPR2, OTUB1, OLFM1, TMEM120A, XPA, EZH1, PSMA4, EIF3E, SEMA4C, EIF3F, BBS2, RNF145, ASNSD1, VEZT, DCTN6, NUBP2, SGF29, HSF4, ADSS2, XPO6, EIF4G2, DNMT1, DPF1, TNRC6A, ANKRD24, LPCAT3, SRM, HNRNPL, RPL5, SMARCD1, ARPC2, OGA, ACAT1, PTMA, KLC4, KIDINS220, LRWD1, QARS1, POMT1, TINF2, MSL1, IFNGR2, PABPC1, MGAT4B, APEX1, RPLP2

Column: NIHMS1737338-supplement-2.xlsx-22-Gene_Symbol
Caption: 55 isoform co-expression modules by analyzing the gene and isoform transcriptomes (Tables S8 and **S9**)
Genes (197): ZEB1, ACSL6, CETP, FZD4, PPP2R3B, PON2, EFHD1, RAB31, SLC13A5, ACP6, MT3, FGGY, PPP1R1C, ZSCAN1, SUMF2, LYN, NOL6, CLMB, TYSND1, PLXND1, PKDCC, ARHGEF26, OLIG1, ITM2A, RHOJ, TEDC2, HYAL2, SNX22, COL20A1, PMAIP1, FSD1, ACAN, MTSS2, SYPL1, NT5E, NOSTRIN, SFXN5, NOTCH4, PPP1R16A, SLC4A4, TSPAN12, ANKRD13D, GPR17, GNL2, MFSD2A, ADA, RABAC1, DIO2, DRC5, CELF3, GJB6, CASP10, CD58, SLC50A1, HSD17B6, CSGALNACT1, HP, RGS11, CDH5, BCL6B, FAM167A, KAT8, FLYWCH1, RPL29, SLC7A1, HOPX, SLC7A10, BSCL2, THTPA, RASGRP3, ADAM33, SLC38A5, LIMS2, RGR, SLC18B1, NPIPB15, GBP6, HAPLN3, FOXL2NB, CCDC57, CC2D1A, PSMA3, ADGRG1, MYBPC2, DZIP1, CHCHD10, FAM186A, EPB41L2, IAH1, SLCO1C1, APCDD1, RNF149, ALKBH6, SLC39A12, SGSM3, CCDC24, PPOX, NPIPB3, VWA2, INHA, HAPLN1, HS3ST3B1, RBCK1, CARMIL1, WDR90, SDCBP2, TXNRD2, NPIPB4, PPP1R13B, CNIH3, SLX1A, POMZP3, PIGQ, ARSA, CLDN10, A2ML1, CENPT, NPM2, PRSS35, HGF, SLC25A48, ZNF385A, SLC15A2, MYLK2, MYG1, AP1G2, CHST7, CORO6, SLC25A33, SAR1A, DDIT4, TM4SF18, C2orf72, USP39, CCER2, THBS3, CFAP298, CARMIL2, STIMATE-MUSTN1, IFRD2, PCDH15, PTPRD, CEMP1, NAPRT, SLC1A3, SEC22C, GRAMD4, LIME1, PDGFRA, HPR, MLC1, NHS, AMACR, EVL, PDGFRB, B4GALNT4, AIFM3, NME3, CXCL14, RAPGEF5, DST, LUC7L, PRODH, GRAMD1C, GPR75-ASB3, SEC31B, ESAM, TNNI3K, FAM193B, DHPS, SAFB, CRB1, INO80E, CST3, NDUFB8, ANTKMT, COPE, ARID3B, ACOT9, LRRFIP1, NSMF, CHRD, CLEC1A, SYT17, CHRDL1, LIX1, PDIA2, LIMA1, NPIPB5, P4HTM, HERPUD1, POMGNT1, FASTK, NEIL1, DLG1, MMD2, GINS2

Column: NIHMS1737338-supplement-2.xlsx-22-Ensembl_Gene_ID
Caption: 55 isoform co-expression modules by analyzing the gene and isoform transcriptomes (Tables S8 and **S9**)
Genes (197): PIGQ, SLC1A3, LIME1, NDUFB8, CC2D1A, SUMF2, CENPT, HSD17B6, RAPGEF5, PTPRD, SFXN5, ADAM33, PPOX, CHCHD10, CASP10, RHOJ, APCDD1, TSPAN12, ACP6, HAPLN1, SLC50A1, SAFB, THBS3, ANTKMT, NOSTRIN, LUC7L, ANKRD13D, OLIG1, CARMIL2, HS3ST3B1, SEC22C, USP39, SNX22, NME3, GJB6, FZD4, HOPX, ESAM, PSMA3, CHRDL1, VWA2, ZSCAN1, SGSM3, KAT8, PPP1R13B, MFSD2A, LYN, ACOT9, WDR90, CELF3, FAM167A, MYG1, CXCL14, FLYWCH1, GBP6, RGS11, PDGFRA, LIMS2, BSCL2, CNIH3, ACSL6, PMAIP1, NEIL1, DST, CHST7, P4HTM, SEC31B, RASGRP3, MYLK2, BCL6B, MT3, CFAP298, CST3, GPR17, ZEB1, HP, CEMP1, PPP2R3B, HPR, SLC13A5, SLC7A1, ITM2A, SYT17, LIX1, GINS2, ARID3B, GNL2, AP1G2, HGF, NOL6, PPP1R1C, INO80E, SLC39A12, DZIP1, HERPUD1, AIFM3, POMZP3, PRODH, SLC18B1, A2ML1, RAB31, PDGFRB, CDH5, RPL29, PKDCC, TXNRD2, ALKBH6, HAPLN3, FAM193B, NPIPB4, CETP, CCDC57, CCDC24, INHA, DHPS, ARHGEF26, NAPRT, SLC15A2, RABAC1, PCDH15, TNNI3K, NPIPB12, DDIT4, C2orf72, LRRFIP1, ARSA, CLDN10, SLC25A33, NPM2, SAR1A, DIO2, B4GALNT4, TYSND1, NHS, DRC5, SLC4A4, ADGRG1, SLC38A5, FOXL2NB, SLC7A10, PPP1R16A, FGGY, ACAN, EFHD1, EVL, SLX1A, CLMB, RNF149, MMD2, CORO6, CHRD, NOTCH4, NPIPB5, LIMA1, PLXND1, DLG1, MTSS2, FSD1, SDCBP2, GRAMD1C, MYBPC2, PON2, RGR, HYAL2, NPIPB15, SLCO1C1, TM4SF18, FAM186A, CCER2, RBCK1, SYPL1, ADA, PRSS35, STIMATE-MUSTN1, IAH1, NPIPB13, ZNF385A, MLC1, IFRD2, SLC25A48, PDIA2, FASTK, CARMIL1, POMGNT1, COPE, EPB41L2, THTPA, NSMF, TEDC2, NT5E, CRB1, CSGALNACT1, COL20A1, AMACR, GRAMD4, CLEC1A, CD58

Column: NIHMS1737338-supplement-2.xlsx-23-Gene_Symbol
Caption: 55 isoform co-expression modules by analyzing the gene and isoform transcriptomes (Tables S8 and **S9**)
Genes (242): TRPM3, CFAP69, FLNB, CLDN3, ELN, DDR2, NWD1, SAMD11, OTX2, PODNL1, CFAP43, CLDN1, SLC5A5, CFAP276, FCER2, SOSTDC1, MOV10, USP2, LARGE2, PGF, ENOSF1, PLTP, SLC19A1, SLC16A12, FZD6, ENPP1, OCLN, LGALS3BP, MARVELD2, ABAT, DGLUCY, FAT1, SLC34A2, RBMS3, UPK3B, GNS, PLBD1, SNED1, C1QTNF5, SLC2A12, TOM1L1, COLEC10, POSTN, CLYBL, ELL3, PIH1D2, ATP2B3, TNFAIP8, MEST, NPHP1, ECEL1, GPR157, GPC3, CLDN4, ERGIC3, KCNE3, IL1R1, TJP3, SLC49A3, PIGS, LHX4, TCF7, OGDH, HPGD, EYA2, TMEM231, CLDN16, CUL9, TSPEAR, SLIT2, SP5, RPN2, MAPK15, TCTN1, ZNF511, TPBG, ATP5MG, LYPLA2, ECRG4, AMT, SLC38A11, RHOD, TMEM220, BMF, TTLL4, SERPINF1, ITGB5, CALCB, TCF12, LRBA, PDPN, FBN1, CDHR3, DNASE1L1, SDHD, EPB41L4B, CCDC81, GNB3, KIAA1217, NHSL3, DKK2, HTR2C, CLTRN, GIPC2, RAB11FIP1, SLC24A4, FAM117A, VAMP8, SLC22A8, ABRAXAS1, TSPAN4, FRK, WFIKKN2, CALML4, KCNJ13, CPA2, TMC5, TPD52L1, PTBP1, FUOM, CASZ1, DNAAF3, TENT5C, AHCYL2, GLB1L, HVCN1, SLC16A9, SLC20A2, FOCAD, CLN3, COLQ, TMEM88, SGMS2, NFATC1, SLC6A16, MTX1, PPA2, NUP62CL, MFAP4, SLC13A4, STING1, MSX1, RGS9BP, MICAL2, SVOPL, VMA12, ARHGEF5, TRIP10, ENPP2, GLB1L2, IRS4, PRND, KRT8, SLC6A20, TMEM252, COL4A5, METTL27, BARX2, PROS1, WDR90, SYNGR1, ROR2, MIA2, CP, GPBAR1, MATN2, RARRES2, FOLR1, SLC4A5, MXRA8, CDH11, KCNK15, ARAP1, ART3, FBLN1, ERLIN2, COLEC11, ANXA4, IQCK, PGM5, HIF3A, LAMB1, EXOC3L2, ALDH3B1, SCT, IFI30, CA14, FGFR2, BMP4, ZIC4, SLC2A5, RSPH4A, SULF1, C7, CFAP46, PDLIM5, CPNE1, KL, SFRP5, TSPAN10, GK, SMCO4, PHACTR2, BTC, COL8A2, LEPR, SAXO4, ZNF655, GRM8, CLPTM1L, KANK2, AQP1, F5, TTR, SLC4A2, ABCA4, AGTRAP, IGFBP7, JMJD8, AIFM3, CCDC190, C14orf180, CHID1, NFATC2, SOD3, SGSH, EPHX2, ITGA8, PLVAP, ST6GALNAC2, LSR, ASF1B, TMEM117, WNT1, CLUL1, SLC39A12, CLIC6, DKK3, HPS3, NID2, RBM47, SLC16A10

Column: NIHMS1737338-supplement-2.xlsx-23-Ensembl_Gene_ID
Caption: 55 isoform co-expression modules by analyzing the gene and isoform transcriptomes (Tables S8 and **S9**)
Genes (240): CFAP69, TMEM220, RGS9BP, SGSH, EYA2, DGLUCY, DDR2, RAB11FIP1, ZIC4, CLDN4, CFAP43, LRBA, TPBG, AMT, SLC6A20, NFATC2, PPA2, TSPEAR, CLDN16, MAPK15, ARAP1, NFATC1, IL1R1, MATN2, VAMP8, PDLIM5, SCT, HPS3, MXRA8, CLUL1, TCTN1, RBM47, SAMD11, ART3, HTR2C, TRPM3, TTR, BTC, TMC5, FRK, SULF1, FOLR1, RSPH4A, MFAP4, SP5, SLC22A8, VMA12, PHACTR2, DNASE1L1, IFI30, COLQ, WDR90, SMCO4, SLC34A2, GNS, ITGA8, FLNB, SLC5A5, WFIKKN2, F5, LGALS3BP, CLN3, GPC3, CPA2, ENOSF1, CLIC6, TMEM88, SOD3, PGF, PIGS, CLDN1, AQP1, CLYBL, COL4A5, LARGE2, TMEM252, SVOPL, BARX2, ENPP2, NWD1, RHOD, ECEL1, ZNF655, CLDN3, TCF12, KCNK15, SLC6A16, BMF, SLC16A12, DNAAF3, FBLN1, GRM8, SLC13A4, KCNE3, ANXA4, POSTN, SLC20A2, SAXO4, CLTRN, LEPR, SYNGR1, DKK2, CALML4, HVCN1, TNFAIP8, SFRP5, ITGB5, UPK3B, COLEC11, TOM1L1, ERLIN2, SNED1, MOV10, IQCK, GPBAR1, SLC4A2, CALCB, SLC2A12, CDHR3, JMJD8, PROS1, NHSL3, PODNL1, USP2, CASZ1, PGM5, SLC39A12, CHID1, AGTRAP, COL8A2, TRIP10, TMEM117, ST6GALNAC2, PLBD1, SLC38A11, AHCYL2, SLC49A3, SDHD, IRS4, NPHP1, CPNE1, PTBP1, TSPAN10, ABAT, FZD6, OCLN, NUP62CL, PLVAP, HIF3A, RARRES2, SLC19A1, LYPLA2, CA14, CLPTM1L, ROR2, WNT1, C14orf180, FCER2, SOSTDC1, SLC16A9, TENT5C, GNB3, ELL3, RBMS3, KCNJ13, COLEC10, STING1, SLIT2, RPN2, LSR, ALDH3B1, TTLL4, FAM117A, ECRG4, TSPAN4, PIH1D2, HPGD, TCF7, OTX2, ERGIC3, MEST, OGDH, CCDC81, NID2, GLB1L, MIA2, SLC24A4, SLC16A10, ABRAXAS1, TMEM231, CP, EPHX2, FGFR2, SLC4A5, DKK3, TJP3, PDPN, GK, ATP5MG, KIAA1217, GIPC2, SGMS2, ABCA4, METTL27, ENPP1, GPR157, FOCAD, C1QTNF5, CFAP276, ASF1B, ATP2B3, BMP4, AIFM3, SLC2A5, IGFBP7, CDH11, ARHGEF5, FUOM, SERPINF1, ELN, FAT1, MSX1, LHX4, KL, TPD52L1, FBN1, GLB1L2, C7, PRND, CCDC190, ZNF511, KRT8, CUL9, PLTP, MARVELD2, LAMB1, CFAP46, KANK2, MTX1, EPB41L4B

Column: NIHMS1737338-supplement-2.xlsx-24-Gene_Symbol
Caption: 55 isoform co-expression modules by analyzing the gene and isoform transcriptomes (Tables S8 and **S9**)
Genes (184): QTGAL, LRRTM1, NOG, ETV1, LHFPL3, TNFAIP2, ME3, CNTN5, HCFC1R1, TEAD4, ESYT1, GABBR1, PLCG2, MEGF11, CYLD, SVOPL, COX6A2, RGS3, NTNG1, ADGRD1, CTSC, PRKCH, DTNBP1, SCN7A, HOMER2, MEI1, LRTM2, RASL10B, SEPTIN6, ANKRD34C, EPN3, RGS16, GSG1L, CYP27C1, TUNAR, SHISAL1, HTR7, THSD4, COL23A1, MATN3, PTHLH, PTPN3, ARTN, PNKD, PDXK, CPNE9, CLPTM1, MFSD6, TMTC1, RDH12, HRH3, TTC39A, TAFA4, GRAMD2A, MIMS2, GALNT14, TMEM26, ABHD12B, GNAS, NRAP, KCTD17, ADCY8, RGS8, RHEX, GALM, TANC1, ADCY3, DPYS, MELTF, PPM1J, SCG2, RSRC1, ANXA2, NOD2, KLHL41, LRRC49, KCNH5, DLGAP3, MAP9, FZD9, UXS1, IL1RAP, AVPR1B, CPNE7, WNT3, NPL, MB, CRH, OR3A2, KCNK13, CPLX3, PAPPA, IFT57, FAM163A, B3GLCT, PALM2AKAP2, RASL11A, LEF1, GRID2IP, RASSF3, CAPRIN2, KCNA4, DKK4, GSTO1, UBL4B, CCDC136, LYPD6B, AHNAK2, CHRNA3, GPR151, WNT2, SYT7, CACNA1G, C1QTNF2, IRAG1, BCHE, INPP5A, CASQ2, FAM20A, CALB2, NRXN2, PACSIN2, ANO10, PTPN4, ZNF804B, TRABD2A, VWC2, GDNF, TOX2, MCF2, ZDHHC22, HEBP1, CHRNA6, TNFRSF11A, RRP12, SUSD2, OR2H2, RBPMS2, CLMN, CNKSR3, RASGRP2, CDC50B, FRAS1, CIT, TGFBR2, STXBP6, SSTR3, OSBPL5, CARD11, LYPD6, SULF1, SLC17A6, VANGL1, PCOLCE2, GPR4, PITPNM1, ADCYAP1, TBK1, SPOCK2, CACNG5, RAP1GDS1, TINCR, ADRA1D, ST8SIA6, MAP4, FAM180B, NEXN, TMEM41A, KCNC2, STING1, SGPP2, MME, PAM, AMOTL1, IL2RB, SNX25, PAQR9, CHRNA2, DAPL1, HS3ST1, ADARB2, SPATA22, GRIP2, PHACTR2

Column: NIHMS1737338-supplement-2.xlsx-24-Ensembl_Gene_ID
Caption: 55 isoform co-expression modules by analyzing the gene and isoform transcriptomes (Tables S8 and **S9**)
Genes (183): RASSF3, HTR7, NOD2, KLHL41, CHRNA6, MELTF, ME3, STXBP6, TEAD4, PDXK, C1QTNF2, GRID2IP, HS3ST1, QTGAL, PALM2AKAP2, FAM163A, GRAMD2A, CPLX3, TRABD2A, CCDC188, EPN3, CPNE9, DPYS, CAPRIN2, RSRC1, SVOPL, FZD9, GPR4, ST8SIA6, LEF1, CCDC136, TGFBR2, TMEM41A, ESYT1, HEBP1, INPP5A, OR3A2, DLGAP3, NPL, UBL4B, MIMS2, CYP27C1, GSTO1, KCNH5, BCHE, PAPPA, LRRTM1, CACNG5, CYLD, WNT3, PTHLH, SPATA22, VANGL1, CARD11, TAFA4, KCTD17, TANC1, DTNBP1, TOX2, PHACTR2, CRH, SPOCK2, ADGRD1, RDH12, MEI1, FRAS1, CASQ2, AHNAK2, RBPMS2, TBK1, SUSD2, GALNT14, CTSC, CHRNA2, TTC39A, CNTN5, LRRC49, ZDHHC22, TNFAIP2, LHFPL3, SLC17A6, CLPTM1, RGS3, ARTN, RGS8, TNFRSF11A, IL2RB, TMEM26, NEXN, HOMER2, B3GLCT, MB, RASGRP2, RGS16, CDC50B, PPM1J, PACSIN2, ANXA2, PNKD, RASL11A, KCNC2, STING1, ADCY8, COL23A1, GSG1L, MATN3, MEGF11, MME, IRAG1, NOG, KCNA4, OR2H2, CHRNA3, CACNA1G, NRAP, CALB2, CPNE7, TINCR, ETV1, GNAS, RRP12, CIT, ZNF804B, HCFC1R1, FAM20A, UXS1, AMOTL1, PITPNM1, RAP1GDS1, PTPN4, LYPD6B, SHISAL1, ANO10, CLMN, AVPR1B, SEPTIN6, GALM, ADRA1D, PLCG2, IFT57, SNX25, HRH3, SCN7A, SYT7, ABHD12B, PAM, MAP9, FAM180B, MFSD6, LYPD6, GDNF, THSD4, PAQR9, COX6A2, SCG2, VWC2, ANKRD34C, CNKSR3, SGPP2, MAP4, MCF2, GABBR1, NRXN2, PRKCH, TUNAR, PCOLCE2, WNT2, ADARB2, EXOC1L, ADCY3, KCNK13, NTNG1, ADCYAP1, LRTM2, SULF1, OSBPL5, GPR151, PTPN3, GRIP2, DAPL1, IL1RAP, DKK4, TMTC1

Column: NIHMS1737338-supplement-2.xlsx-25-Gene_Symbol
Caption: 55 isoform co-expression modules by analyzing the gene and isoform transcriptomes (Tables S8 and **S9**)
Genes (210): GJA1, SLC4A4, ACP6, ZFYVE21, CABLES1, HEPACAM, AK4, RIN2, TLCD1, GLUL, GPER1, CHPT1, LGR6, SOX21, SYPL2, ETNPPL, OGDH, TMEM130, DGKZ, ASRGL1, ALDH6A1, AXL, RANBP3L, TTPA, MYO6, ADI1, NHSL1, ATP1A2, ACBD7, ADHFE1, GOLIM4, SLC1A3, PRCP, PIPOX, SEPTIN8, TPD52L1, MXRA7, MERTK, GRAMD2B, CPE, ITM2C, GPT, PPP1R3D, GLUD1, FIBIN, PAQR8, TAPBPL, SLC15A2, ATP2C1, SELENBP1, TMPRSS3, NHERF1, ITGA7, ARHGEF4, SUCLG2, CYP4V2, MFGE8, ACSS3, GPR137B, GRIN2C, GPR143, GNA14, ATP13A4, STOX1, PPP1R3C, TLR4, TNS3, SDC4, PSAT1, ACSL6, ATP1B2, HEPH, EPHX1, EYA1, KAT2B, CD302, PLEKHO2, EGLN3, C16orf96, PIEZO1, ACOT11, PLSCR4, ENDOU, APCDD1, CHDH, POFUT3, ROPN1B, ALDH1L1, KANK1, LRP4, NT5E, ZNRF3, RGN, ENTREP1, GALNT9, AQP4, PIR, AIFM2, SORBS1, HTRA1, PBXIP1, SLC6A12, ACY1, S100A1, SLCO1C1, SSPN, GPR37L1, GPR75, WASF3, IL17D, S100A16, BDH2, PLPP3, WIF1, PON2, NDRG2, MSI2, TKT, PRODH, SLC7A11, HSDL2, DTNA, PLXNB1, FGF2, APOE, SFXN5, RGS20, CST3, ABI1, NEBL, ADCY2, RYR1, ACSBG1, PCDHGC3, GPM6A, RETSAT, ACSS1, TRIL, BMPR1B, MRO, PAPLN, SOX13, ALDH7A1, ALDH1A1, C16orf89, PSD2, GPC5, SLC25A18, PITPNC1, S1PR1, ACOX2, KIDINS220, CPT1A, EDNRB, ITPR2, PMP2, ARHGEF26, NTM, PPP1R3G, PRDX6, OAF, DIO2, MYORG, ACYP2, AKR7A3, TGFBR3, MLC1, EPB41L2, PGCKA1, SORBS3, ARAP1, PLCD1, ADD3, AKR1C3, PYGM, SLC38A3, SNORC, ASB4, RHPN2, SNX33, TMT1A, ACAA2, ALDH2, GREB1, COQ10A, MMP24OS, BBS2, ETFDH, CGNL1, PAMR1, PRRX1, CLU, SLC25A48, EPAS1, TP53BP2, ALDH4A1, SERPINE2, SLC27A1, GATM, NTRK2, AMOT, PREX2, A2ML1, ABHD15, GPM6B, TNFSF13, CYP4F11, RHOQ, SLC1A2, PHKG1

Column: NIHMS1737338-supplement-2.xlsx-25-Ensembl_Gene_ID
Caption: 55 isoform co-expression modules by analyzing the gene and isoform transcriptomes (Tables S8 and **S9**)
Genes (209): ETNPPL, PCDHGC3, ACYP2, EPB41L2, EGLN3, CHDH, ALDH4A1, NEBL, RANBP3L, BMPR1B, ABI1, IL17D, GLUD1, HTRA1, ITGA7, S100A1, LGR6, ENDOU, SLC6A12, A2ML1, TP53BP2, TTPA, DGKZ, PAPLN, PLPP3, SLC7A11, NTM, BDH2, GPR137B, TMEM130, GPR143, HSDL2, ASB4, OAF, TLR4, PBXIP1, PLCD1, PLSCR4, PRODH, MERTK, ACP6, NTRK2, SDC4, PIR, PPP1R3D, GRAMD2B, ACSBG1, EDNRB, RIN2, GPM6A, PPP1R3C, APCDD1, ACBD7, CPE, POFUT3, PSAT1, PRDX6, DIO2, S1PR1, ABHD15, PGCKA1, S100A16, GREB1, COQ10A, MMP24OS, TAPBPL, ACSS1, ADHFE1, MYORG, ACOX2, ACY1, SLC27A1, ATP2C1, SLC38A3, PYGM, NDRG2, PLXNB1, ARHGEF4, ADD3, RYR1, ZNRF3, RGS20, PIEZO1, AXL, MSI2, C16orf96, GPR37L1, NT5E, EYA1, STOX1, BBS2, PLEKHO2, AMOT, CST3, TNFSF13, GRIN2C, MLC1, AQP4, GATM, WASF3, ALDH7A1, FGF2, TGFBR3, ALDH1A1, ATP1B2, ITPR2, AK4, C16orf89, ALDH6A1, HEPH, GPM6B, MRO, SFXN5, KIDINS220, AIFM2, ACSS3, AKR7A3, GJA1, NHSL1, SLC4A4, CHPT1, DTNA, MXRA7, GALNT9, CABLES1, MFGE8, SORBS1, NHERF1, GPER1, SLCO1C1, HEPACAM, ENTREP1, ARAP1, ALDH1L1, PRRX1, PHKG1, PPP1R3G, RHPN2, SYPL2, SNORC, PAMR1, KANK1, APOE, SELENBP1, SOX21, SEPTIN8, KAT2B, SERPINE2, PRCP, SLC15A2, PIPOX, SLC1A3, ITM2C, ALDH2, GPR75, TNS3, GOLIM4, ACOT11, AKR1C3, ARHGEF26, ACAA2, ADI1, TMPRSS3, PAQR8, PSD2, ASRGL1, OGDH, TMT1A, SUCLG2, ZFYVE21, FIBIN, GPC5, ADCY2, GLUL, GNA14, CLU, EPAS1, EPHX1, CGNL1, SORBS3, GPT, TPD52L1, RETSAT, SLC25A48, ATP1A2, CYP4V2, TKT, ROPN1B, PMP2, SOX13, PITPNC1, SLC25A18, WIF1, SLC1A2, ACSL6, MYO6, RHOQ, PON2, TLCD1, ATP13A4, SSPN, CD302, CYP4F11, CPT1A, ETFDH, PREX2, RGN, LRP4, SNX33

Column: NIHMS1737338-supplement-2.xlsx-26-Gene_Symbol
Caption: 55 isoform co-expression modules by analyzing the gene and isoform transcriptomes (Tables S8 and **S9**)
Genes (246): MCTS1, RPL4, DDX42, EBNA1BP2, UTP11, ESD, RPL32, ACAT1, RPS3, NOP58, ZNF625, PABPN1, RAI2, UBALD1, FTH1, ATP2C1, GTPBP1, PTMS, KPNA5, PRDX5, RARS1, SYNGAP1, UPF3A, RPS3A, FTSJ1, NECAB1, CSE1L, ANKRD24, RPS4X, IAH1, USF2, PRRC2A, HNRNPUL1, GNAS, PTPRN, TOMM7, UTP18, TRA2B, SIMC1, SOD1, SSBP2, ZNF638, TADA3, IBTK, MMP17, NAA38, KRABD2, PDCD5, GPM6A, TIMM17A, ANAPC2, PCNX1, GPATCH1, KCTD13, MTHFR, NOP53, RPL28, FAM133B, MAP3K10, NAE1, PPP2R1A, TRIM33, LUC7L, ZNF512, SSBP4, KIFC2, IFRD1, RBM42, PPIL2, RAB5B, RASSF2, NVL, ZNF417, TENM2, SEC11C, SFXN4, MEIS3, STARD7, PPFIA3, TMOD1, ZNF587, MYO5B, CCDC57, KPNA2, POMT1, PPP4R3A, ASNS, PITRM1, MAP1B, CWF19L2, WDR76, DCP1A, CFDP1, CEBPZOS, CIRBP, ZNF205, CXXC4, RRM1, BRSK2, ANKRD12, IFNAR2, CPSF3, FXR1, CDC37, SLC25A17, MICOS10, NLN, CLK1, HEBP2, LUC7L3, PPIL1, PRPF3, NCOR1, RPS19BP1, TPI1, CCT6A, PLEKHO1, COP1, RPL37, CCNB1IP1, EHMT2, RNF145, ZEB2, NOVA1, MACO1, DROSHA, FAM50A, CKB, RND1, RASL11B, RSF1, RBMX2, PHF14, EIF4A3, BTBD8, HACL2, MARK3, DDX49, RPL10, RPL26, CHD3, GRIK5, NECAB3, MDGA2, RPLP1, DEDD, TBCA, PATZ1, RPS8, RPLP0, MRPL1, RND3, CCDC12, MAPK8, PYGB, PTPRK, TOLLIP, CELF1, ARHGAP21, SLC38A5, FKBP8, SETBP1, EEF2, ATP5F1E, WDR41, ACTB, NEDD4L, CUL3, LRPPRC, PPP2R3C, TMEM191C, PFDN4, EXOC7, ZNF18, NUTM2B, ZNF580, CCDC90B, ARL16, ARPC2, MACF1, RUNX1T1, GTF2F1, RPL22, CEP95, RBPJ, REEP1, VAMP2, SNRNP40, INSIG1, THOC2, CAMK2B, HSPA8, SNRPF, NRF1, ZNF624, SEC62, PLEC, ERCC2, SLC4A7, RPL17, HCFC1R1, KLC2, PPP2R2A, OSBPL6, PPEF1, DIMT1, CIRSR, CWC27, HDAC10, RBM6, ANKRD44, EHMT1, SON, NOL11, RPL9, RABEP1, MED19, POLR2B, PTPRO, SEC61A1, SET, LAMTOR4, SERF1B, EXOSC10, MACROH2A1, USP48, RPS15, SRRM2, RPL13A, PLRG1, TTC17, CYTH1, MPZL1, KCNK4, XPO5, THOC1, RPS19, DYNC1I2, PTMA, RRP1B, DNTTIP2, HGS, CNOT12, NFIB, RNPS1, NAA10

Column: NIHMS1737338-supplement-2.xlsx-26-Ensembl_Gene_ID
Caption: 55 isoform co-expression modules by analyzing the gene and isoform transcriptomes (Tables S8 and **S9**)
Genes (246): CDC37, RSF1, RPL17, XPO5, MEIS3, SNRNP40, TPI1, UPF3A, CEBPZOS, GNAS, ZNF417, PRRC2A, BRSK2, ARHGAP21, LAMTOR4, ATP5F1E, CYTH1, NUTM2B, PPP2R1A, RBM6, CEP95, MARK3, GRIK5, ESD, MPZL1, SSBP2, USF2, THOC2, TBCA, REEP1, PTPRK, PPIL1, CWC27, KRABD2, LRPPRC, NRF1, DNTTIP2, PDCD5, MAP3K10, EHMT2, SFXN4, SSBP4, BTBD8, RPLP0, UTP18, KIFC2, GTF2F1, RPS15, PPIL2, PRPF3, HCFC1R1, ZNF18, IFNAR2, SEC11C, TIMM17A, TADA3, PLRG1, EHMT1, RBMX2, PYGB, SLC38A5, SOD1, GPATCH1, ZNF624, VAMP2, RPL37, CLK1, EIF4A3, DIMT1, MACO1, RPL9, RPLP1, KCNK4, ANAPC2, LUC7L3, DROSHA, FXR1, WDR41, POMT1, DEDD, MICOS10, RPS3, RPL22, MMP17, IBTK, NECAB3, CIRBP, RUNX1T1, SLC4A7, SERF1B, NFIB, PTMA, MACF1, PPFIA3, PABPN1, PPP2R3C, FTH1, ARL16, ACTB, HDAC10, NCOR1, RASSF2, LUC7L, LSM8, PTPRN, ZNF638, SEC61A1, PPEF1, SYNGAP1, MCTS1, GARS1, FAM133B, HEBP2, KLC2, SIMC1, THOC1, POLR2B, ANKRD44, RBM42, MAPK8, RNF145, RPS8, IFRD1, ZNF580, NEDD4L, CUL3, ARPC2, HGS, MYO5B, COP1, SRRM2, PATZ1, MED19, CPSF3, KCTD13, RPS19, RPL32, NOVA1, RRM1, CELF1, RPL4, SON, PFDN4, HNRNPUL1, UTP11, RND1, EXOSC10, RPL28, SNRPF, RPL13A, SETBP1, ZNF512, RBPJ, CCDC90B, CCDC12, ZNF587, FAM50A, CCNB1IP1, IAH1, RARS1, CCDC57, DYNC1I2, PITRM1, DDX49, HACL2, ASNS, TTC17, CIRSR, MTHFR, RPS19BP1, RND3, PLEC, UBALD1, HSPA8, CSE1L, NLN, SEC62, RPL10, PRDX5, TENM2, NAE1, NOL11, ZEB2, USP48, CFDP1, ACAT1, NOP58, RPS4X, ANKRD12, PPP4R3A, NAA10, CAMK2B, TRIM33, NECAB1, ATP2C1, PLEKHO1, PTMS, KPNA2, CXXC4, PTPRO, TOMM7, EBNA1BP2, NVL, PHF14, TRA2B, FTSJ1, MDGA2, ZNF205, MRPL1, RRP1B, ERCC2, EEF2, TOLLIP, STARD7, RASL11B, CNOT12, EXOC7, DDX42, FKBP8, SLC25A17, WDR76, CKB, RPL26, TMEM191C, NOP53, TMOD1, RNPS1, RPS3A, CWF19L2, MACROH2A1, ZNF625, INSIG1, ANKRD24, PPP2R2A, PCNX1, CCT6A, OSBPL6, RAI2, CHD3, SET, RABEP1, GPM6A, RAB5B, KPNA5, MAP1B, GTPBP1

Column: NIHMS1737338-supplement-2.xlsx-27-Gene_Symbol
Caption: 55 isoform co-expression modules by analyzing the gene and isoform transcriptomes (Tables S8 and **S9**)
Genes (242): KICS2, CLVS2, CEP350, LRBA, ZDHHC20, KIF5C, XIAP, SLMAP, ITCH, USP8, TRMT1L, LMLN, ATP5MC3, VPS8, NLGN4X, CCDC171, C5orf22, DGKE, SHANK2, PRKCE, SCAMP5, GTF2H1, ZNF25, MCTP1, DLG3, ABI2, SNX13, PRKAR1A, ARHGAP29, ZBTB38, ZNF106, RETREG1, FBXW11, EEA1, ECPAS, TRPC1, GSR, MON2, TMEM33, PEG3, BTBD8, PIP4K2C, SORBS2, CSMD3, NRXN1, CLSTN3, TBL1XR1, ASAP1, CCSER2, KIAA0319L, ATL1, VPS13D, MAPK1, TRIM23, ATP6V1A, SELENOI, API5, HECTD1, YAF2, PHTF1, IRS2, TMEM184C, CD47, RGPD8, LRRC8B, G3BP2, PIAS2, DSTYK, SLC30A6, PALM2AKAP2, BCAP29, RUFY2, SYT16, FAR1, YIPF6, DENND4A, BRAF, UBR4, SLC9A7, SEC23A, RAPGEF2, ZER1, ZIM2, GOLGA1, ARMCX3, ITFG1, MTA3, SLC39A10, CDC42SE2, SPEF2, FAM169A, PLEKHM3, KCNH7, PPP1R9A, ACER3, ZFYVE9, PPM1A, DMXL2, WDR7, SOCS5, VPS53, GFPT1, ARNT2, UBR3, NCR3LG1, RAPGEF6, PTPN4, MYCBP2, TMEM117, RABL3, CALM1, AHI1, KATNAL1, SBNO1, TLK1, ENTPD4, ITGA4, RALGAPA1, MAN1A2, MGAT4A, ARPP19, RANBP2, ZMYND8, BLTP1, RFK, RIC3, APOOL, PHF14, CNTN1, PRKCI, NRCAM, FMR1, HYCC2, SLC2A3, SIKE1, NTRK2, CDC27, FNIP2, ATP2B1, STAU2, MKLN1, RPRD2, RO60, GMFB, CNTN4, NF1, CPEB2, WDFY3, RNF111, USP7, RPRD1A, EVI5, NBN, ZNF800, BLTP3B, TMEM135, ZEB1, HOOK3, CLTC, BMAL2, VAPB, NEMF, MAP9, POLK, DNAJC6, LUZP2, GDAP1, MEF2A, ROCK2, PURG, DLAT, ICMT, ROBO2, SSX2IP, RAB11FIP2, GAPVD1, KRAS, GCA, KDM7A, ATR, PIK3C2A, ATP8A1, RIC1, MTMR12, BBS7, SLC16A7, PARP8, AHNAK2, UBE2K, DPY19L4, NDFIP2, SPOPL, ACAP2, NFAT5, NXPH1, LIFR, FGF12, STK38L, HLTF, CDC42BPA, LONP2, TBC1D5, MYH10, SSH1, BTRC, FAM199X, CNTNAP5, ERO1A, CELSR2, TM9SF3, MAP2, MID2, OPA1, DZIP3, PRKACB, VPS13B, CLASP2, C2CD2, RICTOR, DST, DPP6, CDK17, MADD, PPFIBP1, ACSL3, MRPL35, DMXL1, TANC2, CHL1, SETD5, ACTR2, FKTN, NUP50, WWC2, IFT80, FMN2, SMARCA2, KIF21A, CUL5, ARHGAP5, WDR17, PIK3CB

Column: NIHMS1737338-supplement-2.xlsx-27-Ensembl_Gene_ID
Caption: 55 isoform co-expression modules by analyzing the gene and isoform transcriptomes (Tables S8 and **S9**)
Genes (241): CUL5, ZEB1, GDAP1, KICS2, MYH10, CD47, ZNF106, AHI1, HLTF, DSTYK, NLGN4X, MKLN1, MAN1A2, ZIM2, NF1, DZIP3, MAPK1, MTMR12, STK38L, TRPC1, SLC2A3, TMEM135, VPS13D, FBXW11, NBN, CALM1, SYT16, MEF2A, CHL1, CPEB2, DLAT, HYCC2, TRIM23, UBR3, HOOK3, ATP2B1, ROCK2, TMEM33, RICTOR, KATNAL1, RGPD8, MYCBP2, PRKCI, ATP5MC3, SMARCA2, DNAJC6, IRS2, EVI5, BLTP1, RAB11FIP2, PPM1A, VPS53, FGF12, LMLN, FAR1, ICMT, ARHGAP5, SSH1, ZDHHC20, SBNO1, TRMT1L, RAPGEF6, PLEKHM3, PARP8, SLC9A7, GOLGA1, PIAS2, BTRC, DMXL1, ATL1, USP7, MAP9, SSX2IP, WDR17, MADD, FKTN, CLTC, WWC2, FAM169A, FMR1, VPS13B, ECPAS, ZMYND8, NRXN1, RABL3, KIF5C, PRKAR1A, MCTP1, IFT80, PIK3C2A, ENTPD4, SCAMP5, ITGA4, ARPP19, SELENOI, MAP2, TMEM117, CDC42BPA, POLK, FMN2, ZER1, ARHGAP29, SIKE1, BMAL2, PHTF1, LRRC8B, LIFR, RANBP2, C5orf22, RPRD1A, NRCAM, NCR3LG1, CCSER2, MGAT4A, SLMAP, ARMCX3, ACSL3, GTF2H1, XIAP, CELSR2, ZNF25, MON2, RETREG1, PRKACB, RIC1, CLSTN3, CDC42SE2, PIP4K2C, ACTR2, RALGAPA1, RIC3, CLVS2, TBC1D5, RAPGEF2, GCA, PPFIBP1, NUP50, BTBD8, TMEM184C, ATR, YAF2, RFK, RPRD2, SLC39A10, KRAS, STAU2, BCAP29, GMFB, FAM199X, WDFY3, YIPF6, NTRK2, CNTN4, TLK1, MRPL35, APOOL, PTPN4, ACAP2, SETD5, VPS8, GFPT1, BBS7, LUZP2, WDR7, ATP6V1A, API5, DMXL2, ASAP1, NEMF, ZNF800, TM9SF3, CLASP2, ROBO2, PEG3, CDK17, EEA1, CEP350, BLTP3B, SPOPL, HECTD1, DST, SEC23A, ABI2, DENND4A, AHNAK2, NFAT5, DPY19L4, ERO1A, BRAF, VAPB, CCDC171, ZBTB38, TBL1XR1, RO60, PPP1R9A, KIF21A, PHF14, UBR4, CDC27, KDM7A, MTA3, SORBS2, SPEF2, C2CD2, ITFG1, SLC30A6, NDFIP2, PURG, RNF111, DLG3, DGKE, KCNH7, SOCS5, SLC16A7, DPP6, KIAA0319L, GSR, PIK3CB, MID2, TANC2, ACER3, PRKCE, LONP2, ZFYVE9, ITCH, LRBA, CNTNAP5, SHANK2, CSMD3, SNX13, NXPH1, OPA1, G3BP2, ATP8A1, FNIP2, GAPVD1, UBE2K, ARNT2, CNTN1, USP8, RUFY2

Column: NIHMS1737338-supplement-2.xlsx-28-Gene_Symbol
Caption: 55 isoform co-expression modules by analyzing the gene and isoform transcriptomes (Tables S8 and **S9**)
Genes (212): COX7A2L, LGALS3BP, PARP10, SPP1, COASY, TLR2, SGCE, FASTK, SDF2L1, DHX58, BATF2, COMT, C4B, ACSF2, GSDMD, TMEM179B, MAP2K2, RASSF4, ABCB1, CCS, BAALC, ATP6V0E1, IRF9, CARD16, MYOZ1, NUDCD3, DNAJC7, SMIM29, EMP3, PML, BCAS3, SLC15A3, RGS20, PLAC9, UNC93B1, BSCL2, ELP5, SLC1A3, VSIR, RERG, SCIN, HCST, TIMM23, GPR162, PRMT2, ABHD5, AGT, TLR3, NPL, GBP2, LRRC23, SCN3B, TAP1, IFITM2, PARP14, SNX17, PLA2G5, TNFSF13, FBXO32, DNAJC4, ACKR1, IRF7, RIGI, TMEM219, ALPL, BTN3A2, C16orf89, HGF, IFIT3, RNF10, RNASET2, ACSL5, TSC22D4, PPARD, WIF1, TMBIM6, SNX33, UBL7, MXRA8, SLCO2B1, SAMD9, SMOX, MAPKAP1, OAS2, OASL, GIMAP6, ADORA2B, P4HA2, AGTRAP, H2AJ, APOE, IFIH1, FCGRT, GRN, KLHDC3, RSAD2, CA5B, CMPK2, PARP9, IFI6, PIK3R2, PARP12, DDX41, GJB6, ATPAF1, IFITM1, CD81, MX2, PPM1M, RTRAF, MAPKAPK3, SLC52A3, LPAR6, B2M, LZTS2, CLEC7A, ISG20, SERPINA3, WBP1, CCDC97, SLC38A10, STAT1, ANXA5, HSPBP1, VWA1, LRRC32, MCRIP2, CDIP1, C4A, IFIT1, MAPK10, PLA1A, APOBEC3G, CLEC2B, PLD3, ENTREP1, NDRG2, SMUG1, HERC6, IL18BP, MX1, ATP6V0A1, RGR, CFH, BST2, IFI44L, NR1H3, PLAAT4, MT1E, HLA-A, ABCB6, OAS1, UBA1, MT2A, LGALS9, APBB1, SDHD, OAS3, ISG15, FDFT1, TRIM34, NUCB1, CXCL11, HLA-G, TAGLN3, HLA-C, CCM2, CXCL10, IRF1, EPHX1, ATP6V1E1, DDX60, SPACDR, PLSCR1, PLOD1, GIMAP4, GLMP, ERAL1, AHSA1, ZFYVE21, CDK2AP1, RAD23A, SP110, DTX3L, SLC41A3, CALR, GFAP, USP18, CFB, SERPING1, MFGE8, SERF2, PSMB8, AP2M1, TMEM100, PLEKHA4, RTP4, CD59, SAT1, IFITM3, SH3TC1, IFI35, S100A4, TLR4, MYOF, LCMT1, SIDT2, PPP6R1, SCAMP3, USP21, MSI2, PLOD3
